Source: Rummagene, which extracts columns of genes from supplementary tables. Genes are given as human symbols even where the study used another organism, and not in the table's order.

Genes (10): MT-ATP6, MT-CO1, MT-CO2, MT-CO3, MT-ND1, MT-ND2, MT-ND3, MT-ND4, MT-ND5, MT-ND6
Column: 41420_2025_2933_MOESM1_ESM.docx-0-gene; 41420_2025_2933_MOESM1_ESM.docx-1-gene; 41420_2025_2933_MOESM1_ESM.docx-2-gene; 41420_2025_2933_MOESM1_ESM.docx-7-gene

Genes (9): MT-ATP6, MT-CO1, MT-CO3, MT-ND1, MT-ND2, MT-ND3, MT-ND4, MT-ND5, MT-ND6
Column: 41420_2025_2933_MOESM1_ESM.docx-3-gene

Genes (8): MT-ATP6, MT-CO1, MT-ND1, MT-ND2, MT-ND3, MT-ND4, MT-ND5, MT-ND6
Column: 41420_2025_2933_MOESM1_ESM.docx-4-gene

Genes (10): MT-ATP6, MT-ATP8, MT-CO1, MT-CO2, MT-CO3, MT-ND1, MT-ND2, MT-ND3, MT-ND4, MT-ND5
Column: 41420_2025_2933_MOESM1_ESM.docx-5-gene

Genes (8): MT-ATP6, MT-CO1, MT-CO3, MT-ND1, MT-ND2, MT-ND3, MT-ND4, MT-ND5
Column: 41420_2025_2933_MOESM1_ESM.docx-6-gene

Genes (8): MT-ATP6, MT-CO1, MT-CO3, MT-ND2, MT-ND3, MT-ND4, MT-ND5, MT-ND6
Column: 41420_2025_2933_MOESM1_ESM.docx-8-gene; 41420_2025_2933_MOESM1_ESM.docx-9-gene; 41420_2025_2933_MOESM1_ESM.docx-10-gene

Paper: PMC12877009
